Gene lists read by software from the paper's tables and supplementary files (Rummagene). Names were converted to human gene symbols, whatever the organism studied; row order is not kept.

Genes (164): MT-CO2, TUBB4B, IFITM2, CCL3, PRF1, PGK1, S100A4, IL32, S100A6, NDUFS5, RPL29, S100A10, CXCR4, MT-ND4, RPL22, HLA-DRB1, IFITM3, EEF1D, RPL37A, DEK, PNRC1, RAP1B, GAPDH, HMGB1, RPL23A, TUBA1B, ATP6V0C, TYROBP, FTL, CD3E, GNLY, HNRNPA2B1, CCL5, H3-3B, RPS25, NACA, MT-ATP6, SRGN, LDHA, ARL4C, SMAP2, LSM6, IFITM1, RPS20, SELENOK, SRSF9, RPL35A, ACTB, MT2A, HLA-B, ARGLU1, STK17A, KLF6, RESF1, H2AZ1, DCXR, BATF, RPS21, LSM2, SET, FYB1, HIF1A, RPS29, RPL38, ALDOA, TRIR, GUK1, PCBP2, GNAI2, TIGIT, SRSF3, ATP5MC2, RPL5, ATP6V1G1, IFNG, ZFP36L1, DUSP4, UBXN4, SH2D2A, MT-CO1, YPEL3, GZMK, GIMAP7, HSP90AA1, HLA-C, TXNIP, RPL30, FAM177A1, HLA-DPA1, GIMAP4, NENF, ISG20, ATP6V0E1, RPL21, ODC1, ANKRD11, EMD, CCL4L2, IFI16, PFN1, HLA-DRB5, CXCL13, RPS3A, DDX17, RPL26, LAPTM5, GZMB, MT-ND4L, MZT2B, ANXA1, PFDN5, CRIP1, TPM3, TPI1, RPS27, GPR171, MT-ND1, GZMA, S100A11, FTH1, SLC3A2, NDUFA3, UQCRB, RAC2, RPL36, EEF1B2, JUN, HSP90AB1, MT-CO3, PPDPF, TMSB10, LSP1, H1-10, HNRNPC, ARF6, EIF1, HCST, GABARAP, RPL17, SH3BGRL3, RPL31, CCL4, MYL12A, NAP1L1, NFKBIA, RPLP0, TAF7, RPL36A, UBC, KHDRBS1, CDC42, SYNE2, RPL6, TMSB4X, ARHGDIB, HSPA8, CREM, HNRNPK, ITM2C, RABAC1, NKG7, RPL37, HMGN1, ACTG1
Column: 13073_2023_1259_MOESM1_ESM.xlsx-Table_S4-Table_S4_Differential_gene_expression_in
Caption: sets of interest were obtained from MSigDB Human Collections [32] using package msigdbr (version 7.5.**1**)  Additional file 1. Supplementary tables S1 – 13

Genes (15): CCL3, GZMB, IFNG, GNLY, PRF1, KLRD1, CST7, KLRK1, GZMK, CCL4, GZMH, KLRB1, CTSW, NKG7, GZMA
Column: 13073_2023_1259_MOESM1_ESM.xlsx-Table_S5-Table_S5_Gene_signatures_for_cytotoxic_effectors
Caption: sets of interest were obtained from MSigDB Human Collections [32] using package msigdbr (version 7.5.**1**)  Additional file 1. Supplementary tables S1 – 13

Genes (28): CSF1, RDH10, KIR2DL4, CCL3, CTLA4, RAB27A, GBP2, SNAP47, PAG1, IFNG, PDCD1, TNS3, GALNT1, PTMS, CXCL13, CD7, ENTPD1, ITGAE, LYST, DGKH, FAM3C, HAVCR2, TNFRSF9, LAG3, PHLDA1, TNFRSF1B, AKAP5, CD27
Column: 13073_2023_1259_MOESM1_ESM.xlsx-Table_S5-Unnamed_1
Caption: sets of interest were obtained from MSigDB Human Collections [32] using package msigdbr (version 7.5.**1**)  Additional file 1. Supplementary tables S1 – 13

Genes (183): PNPLA2, CREM, ROMO1, NFKBIA, MT-CO3, PDE3B, MT-ATP6, EEF2, ARID5B, OAZ1, LBH, PCBP2, H3-3A, FKBP8, MT-ND2, HCST, TRAPPC1, COTL1, CXCL13, GPR171, TMA7, TNFRSF4, COX5A, DDIT3, LIMD2, ARPC2, RPS27L, GAPDH, EID1, STMN1, ELOC, BTG3, CCL5, RNF181, LCP1, RPS27, HSPB1, GZMA, IL32, HMGN1, BATF, VIM, JUN, PLAAT4, TUBB4B, SELENOK, SEPTIN6, S100A6, EMP3, ALOX5AP, TNFRSF1B, CD99, H1-10, EIF3K, TPI1, TRIR, MYL12A, MAP1LC3B, MT-ND5, UBL5, FTL, MYL6, CD7, HINT1, ZFP36L1, LTB, ISG20, CIRBP, DNAJB1, CD3G, EIF1, ZNF292, UBE2D3, JUNB, BAX, IRF1, DYNLL1, EMB, DBI, ATP6V0C, GUK1, SQSTM1, SRSF3, PFN1, HSPA1A, CDC42, MT-CO2, MIF, RPL10A, TPM3, SAP18, MT-ND4, GYPC, H4C3, ENO1, CD3D, IFITM1, RPS11, SUB1, PPP1R15A, SRGN, TPM4, IL7R, CD74, NAP1L1, ABRACL, ARL4C, SH3BGRL3, YWHAB, LGALS1, MT-ND3, COPE, SET, HSPA8, RPL13A, TNFRSF18, CLIC1, FXYD5, CD44, FAM162A, GPX4, SELL, UQCRB, S100A4, PLIN2, EDF1, COX6A1, HNRNPA2B1, ARL6IP5, IL2RA, ARPC5, PPDPF, NR3C1, MT-ND1, ANXA1, CORO1A, GRSF1, RGS1, UCP2, SMAP2, HSP90AA1, RPL26, ANXA2, MT-CO1, EVL, TMSB4X, SLC3A2, MT-ATP8, GPI, SEPTIN7, KRTCAP2, DUSP4, HNRNPD, CIB1, GZMB, EZR, S100A10, HLA-DRB1, PET100, MT1E, KLF6, LRRFIP1, HMGB1, SARAF, KIF2A, CCR7, CST7, ATP5IF1, TMSB10, TXN, ALDOA, ACTB, H2AZ1, BNIP3L, MAGEH1, LGALS3, RNF213, CFL1, MT2A, NACA, MT-CYB, CD52, GNLY
Column: 13073_2023_1259_MOESM1_ESM.xlsx-Table_S6-Table_S6_Differential_gene_expression_in
Caption: sets of interest were obtained from MSigDB Human Collections [32] using package msigdbr (version 7.5.**1**)  Additional file 1. Supplementary tables S1 – 13

Genes (53): LIMD2, MT-ND4, KLF6, BATF, MRPL36, EEF1A1, LIMS1, RPL6, IRF4, FRMD4B, SMAP2, PBXIP1, LGALS1, HLA-C, STING1, RPL5, RPS2, RPL29, MT-CYB, CARD16, CD37, SLC3A2, CD79B, PLAAT4, ALDOA, NAMPT, ATF4, TMSB10, HINT1, SAT1, UBE2S, RPS21, CIRBP, SARAF, MT-ND3, NENF, HMGN1, CDC42, SNAP23, UBALD2, ARID4A, CUTA, MORC3, HNRNPH3, RPL37, SLC38A2, LSP1, MT-CO1, TIGIT, ARHGDIB, SERP1, HNRNPA0, TRAPPC6A
Column: 13073_2023_1259_MOESM1_ESM.xlsx-Table_S7-Table_S7_Differential_gene_expression_in
Caption: sets of interest were obtained from MSigDB Human Collections [32] using package msigdbr (version 7.5.**1**)  Additional file 1. Supplementary tables S1 – 13

Genes (703): PSMG2, LNPEP, CNN2, CYBA, DHX36, CDC42SE2, RGS1, PRPF38B, IFI16, PFN1, DBI, STMP1, PRRC2C, RPLP0, ARPC3, HLA-DPA1, GPR174, SNX3, VDAC2, TIGIT, EEF1B2, SRSF11, COX5B, SCAND1, RPS29, GRB2, VPS29, LSM7, TMOD3, SELPLG, PRF1, NARF, UFC1, HINT1, RSRC2, C12orf75, HNRNPA1, NFKBIA, C14orf119, CTSD, TMX4, DDX24, DNAJC8, RSF1, FOSL2, HLA-DRA, RPS19BP1, CAPZA1, RPL13, HIGD2A, KGD4, RPL36AL, SAMD3, LY6E, RAC1, SLC3A2, PA2G4, ADRM1, RPL35A, RAB29, PDE4D, ANP32A, CCNL1, GNB2, PHPT1, RGCC, RPL26, PCBP1, MRPL10, NRDC, ATP6V0E1, SSU72, COTL1, GPX4, TYROBP, RPL10A, GZMB, YBX1, RSL1D1, PRPF40A, RACK1, EEF1D, EIF5A, LGALS3, PCBP2, SFPQ, SRSF5, ATP5MC3, MAF1, PRKAR1A, MCL1, DAZAP2, ABHD17A, GTF2A2, NDUFS6, INPP5D, CMC1, TMEM179B, UQCRB, DDOST, IFITM2, TMSB10, VPS28, BHLHE40, PSMB8, COX7A2L, FOS, PNPLA2, ETS1, KRT10, YWHAB, LAPTM4A, SH2D2A, APRT, MIER1, AHNAK, TCEA1, PHF3, TGFB1, WIPF1, SP100, RPS4X, SLC7A5, VIM, PGK1, DDRGK1, MYH9, FXYD5, LIMD2, PGLS, SH3BGRL3, RPS3A, ITGB1, CD247, SLC25A6, NIPBL, CAP1, HSPE1, MT-CO2, NDUFV2, BSG, FAM174C, IRF1, PPIA, RBM3, RAP1B, CHIC2, NDUFA11, SRSF4, AOAH, EIF3H, CLEC2B, COA3, TAOK3, EIF3E, CIRBP, ACTR2, CD53, GABARAPL2, GNLY, GPBP1, CEMIP2, SELENOH, RPSA, NDUFA2, AP3S1, HOPX, RAN, KHDRBS1, SORL1, RPL9, EEF2, RPL21, HNRNPH1, ATP6V0B, RPS25, SRRM1, SKAP1, CUTA, MBNL1, CD7, FIBP, CD52, MRPS34, AAK1, MT-ND2, HNRNPA2B1, PAXX, CSTB, HMGN3, POLR2F, NAP1L1, PPIG, SLIRP, CLEC2D, FMNL1, TIMM17B, CCL4, ANKRD11, CAMLG, RPL38, PAPOLA, ATOX1, CYBC1, BIN1, HMGN2, SARAF, LAMTOR2, FYN, DDX6, FTH1, CD47, LRRFIP1, STK4, GCHFR, TUT4, PSMB9, MAPK1, ARIH2, RNPS1, HLA-DMA, CPNE3, SERTAD1, PSMD13, RPL7, CSK, VPS37B, HCLS1, NHERF1, NOP58, MPC2, ABRACL, SH3GLB1, KMT2C, DUSP1, RBM17, KRTCAP2, MYCBP2, PKM, CCL5, PSMC5, SAMSN1, U2SURP, SDHC, GTF3A, CHST12, PNISR, PPP1CA, DHRS7, MICOS13, OSBPL8, HNRNPDL, ATP5PD, RPL27A, TUBB, RPL7A, POLR1H, KDM5B, ITSN2, LSM5, RNF19A, MRPS21, TSC22D3, RNF125, GZMA, PLAAT4, PTPRC, SSR4, SEPTIN1, PYHIN1, PSMA7, ID2, LGALS1, PSMD8, SASH3, MT2A, RPL18, SLC38A1, TUBA1B, BRWD1, RPS5, G3BP1, SSB, SMG1, DNAJA2, NPM1, EAPP, MYL12A, CHD9, UBC, SEC61G, CD74, SSR3, TMED9, CD81, ELOC, SNRPD3, TBCB, TOMM7, SELENOF, KLF6, TXNDC17, GMFG, IFITM3, YPEL3, MGAT1, NME2, RPL15, KIF5B, SUN2, GABARAP, ATP5MJ, IK, NT5C, UPP1, SEMA4D, UBE2D3, CLIC1, CCDC59, OGT, HSP90AA1, SMDT1, RPL35, GNPTAB, ARPC2, CREM, HMGB2, TRIR, TIMP1, RAB7A, CD44, HNRNPU, ARF5, TERF2IP, UBXN4, DNAJC1, RPL28, KLRC1, TLE5, XRCC6, PLP2, COX7C, CKLF, RRBP1, PITPNC1, SS18L2, HMGB1, IRF2, PAIP2, AURKAIP1, TMEM14B, EIF1B, PET100, RALBP1, G3BP2, RPS7, PYURF, RPN2, MYO1F, SERPINB1, POMP, PIP4K2A, ACTB, MRPL43, MSN, SRPK2, TMEM219, HERPUD1, ATF4, METTL26, RPS20, SLTM, BRK1, CEP350, MIF, TENT5C, PRDX5, FCER1G, MT-ND6, HNRNPK, RER1, MYDGF, UBLCP1, CHCHD10, ADGRE5, CARD16, MESD, RTRAF, TBCD, RNF213, UXT, IL2RB, EEF1A1, RPL27, FKBP2, FKBP8, SF3B1, NR3C1, MTLN, SRP9, ITGB2, MT-ND4L, SF3B2, ARLN, TAF7, TRAPPC2L, COX5A, ATP5MG, HLA-B, GNG5, SSNA1, CRIP1, WSB1, SRSF9, WTAP, ITM2B, RPS9, PDCD6, ISG20, EMP3, PRKACB, RPL29, MTPN, UBE2B, TPST2, MDH2, ST13, EDF1, NUCLEOLIN, NOSIP, H4C3, ELF1, RPL31, BLOC1S1, UBE2L6, ATP5MK, SPCS3, RNF149, LAMTOR1, VCP, GCC2, CD3E, RUNX3, CCT2, LAMTOR5, MYADM, PSMD4, CDV3, COX6C, AKAP9, GUK1, NLRC3, EML4, UBE2J1, ATRX, CLDND1, VAMP2, CAPZB, TUBA1A, AKNA, CTSW, SPCS2, CD37, EIF1, OAZ1, ADSS2, KTN1, CMIP, DSTN, C19orf53, PPIB, HNRNPM, IL32, RESF1, MOB1A, HNRNPH3, PDCD4, PRKX, PSME1, SEPTIN7, SMIM26, SLC25A5, CST7, ITGA4, WAC, S100A11, TCF25, TLN1, ZNF644, DEK, B2M, DAD1, SEC14L1, SNX6, C9orf78, RPS16, EIF4A2, LDLRAD4, LUC7L3, ARHGDIB, EIF3A, CALM2, SLA2, PRMT2, ZCRB1, CHCHD2, TPI1, PARP1, TCIRG1, C6orf62, EZR, TSPO, TMA7, WAS, ATP5F1A, LAMTOR4, RAB27A, PNRC1, TPT1, RPL22, HM13, ARPC5, UBA52, TNRC6B, GSTP1, ZEB2, DUSP4, CITED2, DDX3X, ATP5F1D, SRP19, RNASEH2C, TUBB4B, C11orf58, DDIT4, SEC62, PRDX1, NKG7, CYTIP, NDUFB10, FIS1, HSPD1, RABGAP1L, FTL, OPTN, TES, MGST3, LCP2, CCT6A, SRI, VPS4B, SMARCA5, CNOT6L, RWDD1, RPL3, KLRB1, UBE2D2, ANXA1, DNAJC15, RPL13A, RSRP1, MRPS6, SATB1, IDS, TMCO1, PPP1CC, CHCHD5, MRPL33, MT-ND1, LTAP1, ENO1, TBC1D10C, DCXR, MYL6, DNAJC4, TACC1, ST3GAL1, TBCA, UBE2L3, RPL6, NDUFAB1, CD96, NSA2, TMIGD2, DOK2, BTG1, ZFP36L2, CORO1A, PLAC8, AKAP13, NDUFB7, IL16, LYAR, SEPTIN9, SUB1, PHB2, TECR, RPL17, ANKRD12, TAP1, RPS12, MYL12B, EIF3G, SRSF10, COXFA4, CDC42, DPP7, OST4, TMEM183A, CXCR4, HNRNPA3, HMGN1, SF3B5, VAMP5, NONO, MEA1, STK17A, RBM39, ACADVL, KMT2E, SAP18, NDUFB9, TUFM, MRPL54, COX17, HLA-DPB1, MBP, KRAS, RABAC1, ARHGAP9, SNRPC, TRAF3IP3, FLNA, LCP1, CACYBP, CELF2, SYNRG, ATP5ME, DUSP2, SLFN5, CD58, UQCRH, EIF6, MRPL41, SELENOS, HNRNPF, CAPZA2, ANP32B, SLC38A2, RPLP2, GADD45GIP1, TXNL1, STAG2, SYTL3, HLA-DRB5, ALOX5AP, S100A4, SKP1, CBLB, NDUFC1, RPL24, GIMAP4, RPS27L, CLIC3, NDUFA3, SURF4, COX6A1, TMSB4X, SNRPB2, COX8A, RBPJ, ZFP36, SLC5A3, SELL, MT-ATP6, RPL4, RPL37A, EIF3K, TMEM50A, CYRIB, CCL3, UQCRFS1, IER2, MT-CO3, S100A6, NDUFS8, MRPS18C, FUS, ANAPC11, HLA-F, SDCBP, ABLIM1, GBP5, FCGR3A, VPS36, SNU13, SLAMF7, UFD1, ARPC5L, MT-ND4, TNFAIP3, SYF2, LDHB
Column: 13073_2023_1259_MOESM1_ESM.xlsx-Table_S8-Table_S8_Differential_gene_expression_in
Caption: sets of interest were obtained from MSigDB Human Collections [32] using package msigdbr (version 7.5.**1**)  Additional file 1. Supplementary tables S1 – 13

Genes (38): IL32, GZMK, CD74, RPL36, SH3BGRL3, PLAAT4, S100A4, MT-ND1, CORO1A, CREM, ZFP36, PSMB9, IFITM1, MT-ATP8, RPL38, RPL26, SYTL3, CCL5, RPL39, RPS29, COTL1, ACTB, MT-CO2, HLA-DPB1, PFN1, NKG7, IL7R, HCST, CD3D, CYBA, RPL37A, RPS21, RPS27, RAC2, CST7, GZMB, GZMA, RPL37
Column: 13073_2023_1259_MOESM1_ESM.xlsx-Table_S9-Table_S9_Differential_gene_expression_in
Caption: sets of interest were obtained from MSigDB Human Collections [32] using package msigdbr (version 7.5.**1**)  Additional file 1. Supplementary tables S1 – 13

Genes (30): LTB, PFN1, MT-ND1, SH3BGRL3, ETS1, IL32, RPS29, RPS27, SYTL3, CXCL13, MT-CO2, TAGLN2, ACTB, MT2A, RPL38, RGS1, CD7, RPL26, MT-CYB, MT-ATP8, PLAAT4, SEC61G, JUNB, ZFP36, RPL37A, RPL37, S100A6, CD74, CREM, S100A4
Column: 13073_2023_1259_MOESM1_ESM.xlsx-Table_S10-Table_S10_Differential_gene_expression_in
Caption: sets of interest were obtained from MSigDB Human Collections [32] using package msigdbr (version 7.5.**1**)  Additional file 1. Supplementary tables S1 – 13

Genes (123): COMMD6, NOP10, MT1E, SELL, C12orf57, RPL37A, FAM107B, SUB1, ROMO1, RPS27, H3-3A, GBP5, FNBP1, PGLS, CD3D, RPL36A, OCIAD2, EEF1B2, SYTL3, COX7C, DNPH1, ACP5, RPL39, CYBA, LTB, ACTB, TLE5, PSME2, CTLA4, OST4, MT-ND1, COX17, MAF, TNFRSF4, BBLN, PRDX5, CRTAP, ITM2B, HTATIP2, SRSF5, TMBIM6, AAK1, RPL17, TSC22D3, RPS29, RPL37, RPL38, CKLF, KRT10, ATP5MG, ATP5ME, DNAJB1, CD27, RBPJ, EID1, MT2A, STK17B, CST7, MYL12B, CREM, NDUFAB1, TBCB, WIPF1, PPM1G, RPS28, TCEA1, SEC61G, PMAIP1, EML4, ENO1, MT-ATP8, TMEM258, MRPL33, UQCR11, RPL34, MT-ND3, RPL36, SP100, RPS21, DUSP4, USP15, SEC62, CD7, RAD21, JMY, SAT1, ARL6IP5, CFL1, ATP5MK, EVL, RNF114, TNFRSF18, SLC3A2, RPL26, UQCRB, CD37, RPL35A, DDX46, IKZF2, PEBP1, ATP5F1E, ALDOA, RGS1, PSMB3, ATP5F1D, TSTD1, PAK2, IFITM1, MT1X, ITK, UCP2, MAF1, ATP5MF, FRMD4B, DUSP16, PCBP1, ETS1, LIMD2, PET100, TECR, TMA7, APRT, PPP1R15A
Column: 13073_2023_1259_MOESM1_ESM.xlsx-Table_S11-Table_S11_Differential_gene_expression_in
Caption: sets of interest were obtained from MSigDB Human Collections [32] using package msigdbr (version 7.5.**1**)  Additional file 1. Supplementary tables S1 – 13

Genes (28): GPR65, MT-CO1, MT-CYB, TUBA1A, MT-ND4, RPL26, MT-CO2, MT-ND1, CXCL8, GSTP1, MARCKSL1, ETV3, AOC1, CXCL16, MT-ND2, RAMP1, CCL17, MTHFD2, CYBA, MT-ATP8, IL2RA, NFE2L2, CREM, MT-ATP6, NR4A3, IL32, CAPG, MT-CO3
Column: 13073_2023_1259_MOESM1_ESM.xlsx-Table_S12-Table_S12_Differential_gene_expression_in
Caption: sets of interest were obtained from MSigDB Human Collections [32] using package msigdbr (version 7.5.**1**)  Additional file 1. Supplementary tables S1 – 13

Genes (356): TPM4, LSM2, CMC1, NME3, SH2D2A, FUS, RHOA, PAPOLA, DNAJC15, LY6E, UQCRQ, MATK, EML4, ARPC5L, RAC2, LAMTOR5, ITGAE, EIF3K, RPL38, IFITM2, HSP90AB1, RPL14, PLAC8, PLAAT4, SMIM26, PDE4D, AOAH, NACA, RPL22, CYTIP, JAK1, CLK1, MIF, TGFB1, LPXN, UBE2B, RPL27A, STAG2, S100A11, MIER1, GNPTAB, RPL15, C6orf62, S100A4, NDUFB2, UPP1, LAPTM4A, HNRNPA1, RBBP6, DGUOK, CMTM6, TMEM160, CDC42SE1, IFI27L2, PIK3R1, ELF1, ACAP2, SRSF2, COX7B, KRTCAP2, RALBP1, SERINC1, PRPF40A, C1orf21, SH3BGRL3, ATP5MG, ATP5F1C, OSTC, SELENOW, HOPX, CHCHD2, OGA, YPEL3, HNRNPC, MYDGF, SEM1, FKBP2, RPL23, TIMM13, TRAPPC2L, IFT25, ITGB1, HNRNPU, RNF213, HSP90AA1, GPBP1, C12orf57, ARID5B, HMGB2, CIAO2B, TCIRG1, KIF5B, PFDN5, EIF1, ATP5ME, DDX5, SLC25A6, GZMB, GPR65, HSH2D, TMEM258, ENO1, MT-CO3, MT-ND6, TUFM, TSC22D3, CITED2, RAC1, MT1X, COPS9, SEC11A, TCEA1, SF3B5, RPL13A, APBB1IP, COX7A2, NDUFB1, UQCR11, MT-ND2, CDC40, DEK, PNRC1, MYH9, DNAJC19, LDHA, APMAP, TLN1, MGAT1, XRCC5, TMEM219, RPL18A, CCL3, PRKAR1A, TLE5, EDF1, IER2, CCT8, LMAN2, TCF25, RPL39, IFI16, ADD1, MT-ND1, YY1, ATRX, LYPLA1, VDAC2, PFN1, HLA-DRB1, UXT, MPST, RPS9, FGFBP2, MYCBP2, COPE, XRCC6, COX4I1, PRKACB, CD96, MRPS6, SYF2, PPIA, ILF2, SSNA1, KLRB1, RPL23A, IL32, CCL5, RBBP4, CXCR4, UFM1, RABGAP1L, TENT5C, MRPS21, RPL7, NFE2L2, PAK2, RPL7L1, STOM, SNRPG, CD74, DOK2, LRRFIP1, ACTG1, DAZAP2, POLR2L, RAB7A, EIF3G, COX5A, LAPTM5, AHNAK, FYB1, EEF1B2, G3BP1, PDCD4, MBP, HLA-C, NDUFB10, SQSTM1, OAZ1, REEP5, MRPL20, ITGA4, GYPC, ITM2B, COX6A1, TNFRSF1B, RPL36, CLIC1, ATP5F1E, PLP2, RPSA, TMX4, RUNX3, TMEM167A, RPL17, SSR4, HNRNPA3, MT-ATP6, ATF4, RGS1, RPS8, TOMM20, SYTL2, GIMAP2, C19orf53, NSD3, KMT2E, UBC, SON, SERP1, BTF3, MAT2B, RPLP2, COMMD6, HINT1, EEF1D, RPS28, CUTA, MRPL54, ATP6V0E1, SNRPD2, COX7A2L, PNPLA2, SF1, CORO1A, UQCR10, THRAP3, STAT3, SNRPB, RPL26, RBM38, HNRNPA2B1, NPM1, MAP1LC3B, H4C3, SERTAD1, DYNLRB1, MORF4L1, KTN1, PPP1R16B, RPS27, RAB27A, RPS20, RPL13, HP1BP3, FAM107B, FCER1G, PA2G4, COX17, CREBRF, FGFR1OP2, MT-ND4, ZFR, PSMB8, H3-3B, GSTP1, ZNF644, RSL24D1, ATP8A1, IRF1, PTMA, SELENOK, MRPL10, PPCS, EVL, LNPEP, GABARAPL1, NOP58, ZFP36, COXFA4, TMA7, LYAR, SNU13, SELENOT, ZNF292, REX1BD, SYAP1, RPL37A, NDUFAF3, ATP5MK, MT-ATP8, VPS28, SRPRA, NDUFA3, PSMD9, CD63, SMDT1, HMGN1, ID2, NDUFB7, CLTA, CYCS, MT-CYB, CKLF, BTG1, NOSIP, PHB2, DYNLL1, IFITM3, LITAF, NDUFB9, NDUFA11, MT2A, UBA52, LCP1, RPL12, DDOST, SUN2, EPB41, BCAP31, PAIP2, PSMD4, KLRD1, SUMO2, TMEM50A, TMEM59, CFL1, PSMA7, MRPS12, SMARCA5, IQGAP1, TMEM14C, CREM, PSMB2, RAB14, EEF2, COX5B, RSF1, TECR, RPS6, HERPUD1, CDC26, NME2, GZMA, SYTL3
Column: 13073_2023_1259_MOESM1_ESM.xlsx-Table_S13-Table_S13_Differential_gene_expression_in
Caption: sets of interest were obtained from MSigDB Human Collections [32] using package msigdbr (version 7.5.**1**)  Additional file 1. Supplementary tables S1 – 13

Paper: PMC10680277
